Source: Rummagene, which extracts columns of genes from supplementary tables. Genes are given as human symbols even where the study used another organism, and not in the table's order.

Genes (6): ACTB B2M GAPDH GUSB SDHA SLC36A2
Column: 1756-0500-4-120.nxml--Gene
Caption: The stability values provided by NormFinder are listed in Table **3**  Gene stability values returned by NormfinderTranscriptYWHZGAPDHSDHA18SACTBB2M

Genes (5): ACTB B2M GAPDH GUSB SDHA
Column: 1756-0500-4-120.nxml--Conceptus_tissue
Caption: The stability values provided by NormFinder are listed in Table **3**  Gene stability values returned by NormfinderTranscriptYWHZGAPDHSDHA18SACTBB2M

Paper: PMC3083352
